Paper: PMC7307561
Gene lists read by software from the paper's tables and supplementary files (Rummagene). Names were converted to human gene symbols, whatever the organism studied; row order is not kept.

Column: peerj-08-9353-s002.docx-0-Sample_name
Caption: average length of reads was 253 bp, and the quality control efficiency was 93.92% (**Table S2**)  Evaluation results of the sequencing data for each sampleRaw Reads refers to the sequences filtered for low quality and short length; Clean Reads refers to the sequences filtered for chimeras, which were used for subsequent analysis; Base refers to the number of bases in the final Clean Reads; AvgLen refers to the average length of the Clean Reads; the percentage of bases with base mass value greater than 20 (sequencing error rate less than 1%) in Q20 Clean Reads; GC (%) represents the content of GC bases in Clean Reads. Effective (%) represents the percentage of the number of Clean Reads and the number of Raw Reads  Click here for additional data file
Genes (7): C2, C3, C4A, C5, C6, PSMD1, RPS5
